Paper: PMC9028654
Gene lists read by software from the paper's tables and supplementary files (Rummagene). Names were converted to human gene symbols, whatever the organism studied; row order is not kept.

Column: thc-30-thc228041.nxml--Unnamed_1
Caption: with the estimated tuning parameters and all the training data with 69 genes (Table **1**)  The selected 69 genes from chronic obstructive pulmonary disease gene expression dataAGAP6APIPARF5LAMC1LINC01477LOC100130987STOML2SSX5SRSF9
Genes (6): CALM1 CD300LG CLTB CASP5 HIKESHI ATRAID

Column: thc-30-thc228041.nxml--Unnamed_2
Genes (7): MXRA7 HLA-DQA1 MIGA2 NSMF RAD9A LTB DTX2

Column: thc-30-thc228041.nxml--Unnamed_3
Genes (9): RAD9B PRMT7 RNF150 INPP5E NAT9 PPM1J RARG ALG1 RIC3

Column: thc-30-thc228041.nxml--Unnamed_4
Genes (9): SMARCB1 SPINT2 SNF8 SLIT1 SSX7 SSX3 SLC4A5 SSNA1 SMCO4

Column: thc-30-thc228041.nxml--Unnamed_5
Genes (9): UGT2A1 ELOC TMEM45A TUSC2 TMEM178B HOXA9 UGT2A2 URB1 VASN

Column: thc-30-thc228041.nxml--Unnamed_6
Genes (7): LAMC1 APIP SSX5 ARF5 STOML2 SRSF9 AGAP6
